Gene lists read by software from the paper's tables and supplementary files (Rummagene). Names were converted to human gene symbols, whatever the organism studied; row order is not kept.

Genes (9): CXCL10 IL10 IL13 IL17A IL18 IL1B IL2 IL4 IL6
Column: BMRI2014-815245.nxml--Unnamed_0
Caption: the association between ferritin levels and the levels of each cytokine. As shown in **Table 3**  The associations between serum ferritin levels and cytokine levelsIL-1βIL-2IL-4IL-6IL-8IL-10IL-12IL-13IL-17IL-18TNF-αIFN-αIFN-γIP-10

Paper: PMC3988788
